Paper: PMC9851786
Gene lists read by software from the paper's tables and supplementary files (Rummagene). Names were converted to human gene symbols, whatever the organism studied; row order is not kept.

Column: SCI2023-7585111.nxml--Target_gene
Caption: All primers were synthesized by Sangon Biotech (Shanghai, China). Primer sequences are listed in **Table 1**  RT-PCR primers for the target genesGAPDHRUNX2DMP-1DSPPOSXALPOCNCOL1A1EVL
Genes (7): EVL DSPP DMP1 COL1A1 GAPDH RUNX2 BGLAP
